Gene lists read by software from the paper's tables and supplementary files (Rummagene). Names were converted to human gene symbols, whatever the organism studied; row order is not kept.

Genes (8): C2, C4A, C7, C3, C6, C12orf57, C5, C9
Column: ijerph-17-03268.nxml--Code; ijerph-17-03268.nxml--Criteria; ijerph-17-03268.nxml--Unnamed_0
Caption: affecting GSCM by their importance according to the weights given above, as shown in **Table 18**  Ranking of criteria’s weightsC1C2C3C4C5C6C7C8C9C10C11C12

Paper: PMC7246750
